Paper: PMC11494055
Source: Rummagene, which extracts columns of genes from supplementary tables. Genes are given as human symbols even where the study used another organism, and not in the table's order.

Column: 42003_2024_6943_MOESM3_ESM.xlsx-Table_of_Contents-Supplementary_Tables_Table_of_Contents
Genes (15): RPS26, RPS25, RPS24, RPS17, RPS27, RPS19, RPS21, RPS20, PSMD1, RPS5, RPS23, RPS13, RPS16, RPS18, RPS15

Column: 42003_2024_6943_MOESM3_ESM.xlsx-S1-Unnamed_3
Genes (28): HNMT, HTR6, AGR2, XPNPEP3, PLXND1, SFTPA2, IL1B, GRM4, APP, B4GALT5, POU3F3, TREM2, DRD3, ATP5F1B, PNOC, ALK, MFSD2A, NOTCH2, DISC1, PRKCE, PSEN1, FASLG, CHRFAM7A, UQCRQ, FZD1, LTBP3, SYT2, CACNA1C

Column: 42003_2024_6943_MOESM3_ESM.xlsx-S1-Unnamed_4
Genes (30): CNTN2, MUC5B, SLC6A2, IDE, CXCR4, CRHR1, NHLH2, CXCL1, APOE, IRX2, ACTA2, IFNGR1, MUC7, NRXN3, CTNNB1, CASP8, SHANK3, TJP3, GJA1, NMB, GRM3, LCN2, CHRM5, FOXC1, HRH1, IL13, USP46, RC3H2, PTPRC, ANXA3

Column: 42003_2024_6943_MOESM3_ESM.xlsx-S1-Unnamed_5
Genes (30): FKBP5, JAM2, HRH2, MTHFR, UQCRQ, PTPRO, DSP, PTGS2, SOX3, ADRA1A, FZD3, IRX3, RYK, SPDEF, PRKN, HFE, GRM7, IL13, CCL2, CHRNA10, PDGFRB, ASPA, LRP1, HAVCR1, VGF, CHRNB3, ATAT1, PIK3CA, SLC7A11, CX3CL1

Column: 42003_2024_6943_MOESM3_ESM.xlsx-S1-Unnamed_6
Genes (29): SCGB3A2, RAC3, SLC5A7, NRP1, WNT2, ALB, HES1, ADORA1, PRKN, SPHK1, NOS3, WNT7B, ATP2B4, ATXN1L, CHRM5, CCL11, FPR2, NEXN, PTGS2, SOX10, HTR2A, HOXA5, NPY, GRIN1, IRF1, CHI3L1, AGTPBP1, RTEL1, PTK2B

Column: 42003_2024_6943_MOESM3_ESM.xlsx-S1-Unnamed_7
Genes (30): HTR1A, TCF21, IKBKB, SRD5A1, SLC6A3, PLP1, PKD2, CHRND, DRD3, SEMA4B, PRKN, SLC6A4, TREM2, ADA, CNTN1, STAP1, OSTN, FGF10, CORO2B, PLAU, CST3, OXT, WNT5A, RAPSN, BCAN, SYN2, PTEN, ABCC8, TERT, ADRB2

Column: 42003_2024_6943_MOESM3_ESM.xlsx-S1-Unnamed_8
Genes (28): CHRNA6, EGFR, CD34, TGFB3, TPH2, SYT1, HLA-G, A2M, JAG1, SFTPC, JAM3, PTEN, HTR7, CNR2, PINK1, DRD3, OGDH, TP53, NPPA, CHRNB1, EPHB3, SLC17A6, LDLR, GATA6, BTG2, NCOA1, WNT1, IL18

Column: 42003_2024_6943_MOESM3_ESM.xlsx-S1-Unnamed_9
Genes (27): CHRNA2, CASP3, BRAF, TNF, WNT3A, HTR2A, RHPN2, HTR4, IL6, DLL1, GAD1, KCNJ10, DRD5, APP, MPO, CRH, GABRA3, NOTCH1, NKX2-1, EDN2, AGTR2, CHRNA4, ITGB2, CPNE5, WNK3, TTBK1, RELN

Column: 42003_2024_6943_MOESM3_ESM.xlsx-S1-Unnamed_10
Genes (30): PLA2G7, PPY, RERE, ABCA2, CDH8, CDK5, CLDN12, PKD2, CHRNA7, SEMA3D, HTR2C, ATP7A, RIMS1, IRX1, GABRA1, DRD4, CCL17, ASCL1, MAP3K8, TNF, CAT, CST7, APP, SFTPA1, C5AR1, CHRM2, DAOA, GJA5, NKX2-6, WNT3

Column: 42003_2024_6943_MOESM3_ESM.xlsx-S1-Unnamed_11
Genes (30): NFE2L2, IGFBP5, UNC13B, CBLN1, IFNG, HES5, CLDN3, PARN, NCSTN, PTCH1, LRRK2, FREM3, ETS1, PDGFRA, PSEN2, WNT9B, CD34, TNF, GHRH, ERCC6, CDK5R1, COMT, CHRNB3, DRD4, NFIB, SMURF1, ZDHHC3, ALOX5, ACHE, CRH

Column: 42003_2024_6943_MOESM3_ESM.xlsx-S1-Unnamed_12
Genes (30): CSNK1D, CDK5R2, CTSC, SLC6A11, PKD1, SMO, CYP2D6, PTGS2, CCL11, ERRFI1, CLN3, CPNE9, VIP, OSR1, TLR4, KIF5A, CHRM1, SLC67A1, AIMP2, ABAT, DRD1, CHRM2, CNTNAP1, RAB3GAP1, RTN4R, IL6, ABCA7, SULF1, PECAM1, FAM13A

Column: 42003_2024_6943_MOESM3_ESM.xlsx-S1-Unnamed_13
Genes (26): UBB, ADCYAP1, CHRNB4, PECAM1, TAFA3, ERCC2, HMOX1, ITSN2, CRK, MAN2A1, HTR2A, APOL4, POU4F2, TNF, CHRNA7, SFRP1, ROR2, GABRE, ADAM10, SULF2, PPP2R1B, PPARGC1A, CDK5, TJP1, EDN1, IL17A

Column: 42003_2024_6943_MOESM3_ESM.xlsx-S1-Unnamed_14
Genes (24): SNCA, CPNE6, HOXA5, FOXB1, LHX2, UCN, DMD, NR4A2, GALR2, APOL2, CHRNA3, HTR1B, RIC3, MAPK8IP2, FA2H, KRAS, IL10, EGR1, NAGLU, CRKL, TLR4, PNKD, CNTF, GRN

Column: 42003_2024_6943_MOESM3_ESM.xlsx-S1-Unnamed_15
Genes (24): TMEM63C, GABRA4, HTR1D, PENK, VCL, LMX1A, NLGN3, PARK7, IL33, GRN, NR0B1, PCLO, SEMA4C, ERBB2, ANXA9, VEGFA, CHRNB2, DAB1, ANGPT2, PLAA, TENM4, TCF21, PRODH, CCL3

Column: 42003_2024_6943_MOESM3_ESM.xlsx-S1-Unnamed_16
Genes (24): SLC6A4, PDGFA, BAX, HES5, GRIN3B, MAP2K1, RELN, TEK, EPO, SYT11, CYP2A6, CDH5, KMO, AGER, CSNK1E, TACR2, IL13, SEMA4G, NLGN1, CACNG7, CCK, SLC1A1, CHRM1, DCLK2

Column: 42003_2024_6943_MOESM3_ESM.xlsx-S1-Unnamed_17
Genes (22): CHRNA1, RORA, JCHAIN, DRD2, MAN1A2, BACE2, HRH3, BCL11A, HAP1, LRP6, SLC12A2, GLUL, CNTN2, DLX1, CLU, NRP1, CNR1, MMP8, QRFP, IFNG, HTR1E, RBM12

Column: 42003_2024_6943_MOESM3_ESM.xlsx-S1-Unnamed_18
Genes (21): GATA3, ARRB2, MYD88, RAX, F2RL1, REG1A, HRH3, DLX2, MAG, AVP, ATP1A2, MAPT, HTR1B, PDGFB, NIPSNAP1, FLT4, GBA1, CHRNB1, NR1D1, SFRP2, LSR

Column: 42003_2024_6943_MOESM3_ESM.xlsx-S1-Unnamed_19
Genes (19): NRP2, CA7, ANGPT1, EIF2B5, SEMA3B, AGRP, LAMC1, MYRF, CHRM4, GAS6, DLL1, CHRNA4, FGF10, EGFR, IL6, PRKN, TH, CHRM3, MUL1

Column: 42003_2024_6943_MOESM3_ESM.xlsx-S1-Unnamed_20
Genes (17): HTR2B, CHRM4, CLDN5, F2R, NKX6-2, ADORA2A, NPY5R, FOXC2, XRCC1, LRTM2, SNCA, SYT3, STRA6, GSX1, EMX2, NTRK1, CORT

Column: 42003_2024_6943_MOESM3_ESM.xlsx-S1-Unnamed_21
Genes (17): BMP4, ACHE, B4GALT6, C1QA, ABCA12, HNRNPD, OR5T3, CHRNB2, NLGN2, ENAH, OTP, MYO1E, EZH1, SHANK3, UNC13A, NTS, ACTG1

Column: 42003_2024_6943_MOESM3_ESM.xlsx-S1-Unnamed_22
Genes (17): CHRNB4, BMPR2, GPR4, PLCL1, FAIM2, SH3GL2, PDGFB, NR1D1, DGKZ, EZH2, RASAL1, CNTNAP4, CARTPT, IGSF9, NDNF, OR5T2, TLR2

Column: 42003_2024_6943_MOESM3_ESM.xlsx-S1-Unnamed_23
Genes (15): CREB1, ADORA2A, ANGPT1, CHRNA3, LDB1, OR11H4, GABRG1, SEMA3A, HCRT, MCAM, SCN1B, CLN3, PSEN1, RIMS2, FEZ1

Column: 42003_2024_6943_MOESM3_ESM.xlsx-S1-Unnamed_24
Genes (14): FOXG1, ASIP, FLOT1, ADGRF5, TPBG, ASXL1, SLC1A1, GNPAT, POU3F2, CHRNE, FEZF2, IL6, SPAG9, GRM6

Column: 42003_2024_6943_MOESM3_ESM.xlsx-S1-Unnamed_25
Genes (13): GAL, CRHBP, TBC1D8B, F11R, OR10H5, PTGES3, SYT17, BAIAP3, RELN, CHRNB2, PAK1, GLI3, GRM1

Column: 42003_2024_6943_MOESM3_ESM.xlsx-S1-Unnamed_26
Genes (12): ADORA2A, EMP2, GABRG2, GRP, CNIH2, OR10H4, RNF157, TP53, CDH4, TJP2, HDAC1, PKDCC

Column: 42003_2024_6943_MOESM3_ESM.xlsx-S1-Unnamed_27
Genes (11): CNIH3, NPAS4, SELENON, HTR5A, HTR1F, NCSTN, LAMB2, ITGB1, NEDD4L, PRLH, HRH4

Column: 42003_2024_6943_MOESM3_ESM.xlsx-S1-Unnamed_28
Genes (11): SMPD3, EZH2, OR10H1, NPFF, NLGN1, KCNA1, CHRNG, SYT4, WNT1, GJA1, ANOS1

Column: 42003_2024_6943_MOESM3_ESM.xlsx-S1-Unnamed_29
Genes (11): SEMA4C, LAMA2, LEF1, SYT1, ESAM, HTR5A, STK40, SPX, NEUROD1, STXBP1, SLC23A2

Column: 42003_2024_6943_MOESM3_ESM.xlsx-S1-Unnamed_30
Genes (9): PTPRS, LHX5, CNR1, DAG1, GJB6, OR10J5, FOXA1, CHRNA1, CLCN3

Column: 42003_2024_6943_MOESM3_ESM.xlsx-S1-Unnamed_31
Genes (10): HTR2A, FGFR2, LAMA2, LYNX1, HRH4, CALCB, GABRG3, LMX1A, BCL11B, CDK5R2

Column: 42003_2024_6943_MOESM3_ESM.xlsx-S1-Unnamed_32
Genes (10): PYY, APOE, GATA6, MBP, OR10H3, MAS1, KIF5B, HTR1B, WHRN, UNC5A

Column: 42003_2024_6943_MOESM3_ESM.xlsx-S1-Unnamed_33
Genes (8): CACNG8, ACTB, ITGB6, MDK, LHX4, TAC1, GABRA5, RPGRIP1L

Column: 42003_2024_6943_MOESM3_ESM.xlsx-S1-Unnamed_34
Genes (9): NRP1, NEUROD6, OCLN, NKX2-1, CHRM3, LRRK2, OR6T1, KNDC1, DRD2

Column: 42003_2024_6943_MOESM3_ESM.xlsx-S1-Unnamed_35
Genes (9): DRD1, NF2, CRKL, LRP1, HAP1, COLQ, PGR, CLDN1, CHRM3

Column: 42003_2024_6943_MOESM3_ESM.xlsx-S1-Unnamed_36
Genes (9): NR2E1, CHRNA5, ATOH1, GABRB2, LIF, CDK5, VEGFA, OR10H2, CRK

Column: 42003_2024_6943_MOESM3_ESM.xlsx-S1-Unnamed_37
Genes (8): NQO1, FOXF1, OGDH, ADCYAP1, GABRA2, TRNP1, IL6, BDNF

Column: 42003_2024_6943_MOESM3_ESM.xlsx-S1-Unnamed_38
Genes (6): PHLPP2, TTBK2, RAC2, SFTPD, NLGN2, NPS

Column: 42003_2024_6943_MOESM3_ESM.xlsx-S1-Unnamed_39
Genes (6): NAPA, TMEM38B, PPP1R9B, BSG, ZDHHC12, PTF1A

Column: 42003_2024_6943_MOESM3_ESM.xlsx-S1-Unnamed_40
Genes (6): DRGX, NISCH, EN1, UCN, MYOCD, RARA

Column: 42003_2024_6943_MOESM3_ESM.xlsx-S1-Unnamed_41
Genes (6): GABRA6, TNR, MMP12, LHX1, SLC32A1, ARHGAP35

Column: 42003_2024_6943_MOESM3_ESM.xlsx-S1-Unnamed_42
Genes (6): P2RX1, SMO, BMP4, CNTNAP4, VASP, NANOS1

Column: 42003_2024_6943_MOESM3_ESM.xlsx-S1-Unnamed_43
Genes (6): SRD5A1, HOPX, ADORA2A, STXBP1, NCOA1, ETV1

Column: 42003_2024_6943_MOESM3_ESM.xlsx-S1-Unnamed_44
Genes (5): CLSTN3, NEUROD2, LAMA1, SRF, RAB3GAP1

Column: 42003_2024_6943_MOESM3_ESM.xlsx-S1-Unnamed_45
Genes (5): SOS1, PLCL2, NLGN4X, TSHZ3, TENT2

Column: 42003_2024_6943_MOESM3_ESM.xlsx-S1-Unnamed_46
Genes (5): TSC1, TTC21B, PHF24, FLRT3, CACNG2

Column: 42003_2024_6943_MOESM3_ESM.xlsx-S1-Unnamed_47
Genes (5): CLCN3, UBA6, SMAD4, TAC1, CDK5

Column: 42003_2024_6943_MOESM3_ESM.xlsx-S1-Unnamed_48
Genes (5): BOC, UQCRQ, HERC1, SYN3, HOMER1

Column: 42003_2024_6943_MOESM3_ESM.xlsx-S1-Unnamed_49
Genes (5): OXTR, RYK, WNT3A, COQ8B, TNF

Column: 42003_2024_6943_MOESM3_ESM.xlsx-S1-Unnamed_50
Genes (5): OPHN1, PLA2G10, ADORA1, XRCC1, AIF1

Column: 42003_2024_6943_MOESM3_ESM.xlsx-S1-Unnamed_51
Genes (5): XRN2, SLC1A4, CEND1, TTC8, SLC6A1

Column: 42003_2024_6943_MOESM3_ESM.xlsx-S7-Unnamed_1; 42003_2024_6943_MOESM4_ESM.xlsx-SuppFig6-MVP_Ensembl_Gene_ID
Genes (74): SCAI, MAP4, P4HTM, RBFOX1, ICE2, EIF5, CDC25A, PRKCH, HLCS, ZNF121, CDC50B, CELSR3, ESR1, KCNIP4, WDR6, TENM3, WDR36, COL22A1, SPATA17, NREP, QRICH1, SLC25A20, ADAM12, TCTA, ATP5MJ, HIF1A, NLRP11, SYNE1, IP6K2, ZNF589, SYCP1, FPGS, TSHZ2, BCL2, PDE4B, LINGO2, MARK3, GATA4, TMPRSS5, VPS13B, XKR6, RCOR1, BRSK1, KLK12, FBF1, LRRC4B, TRAPPC9, DRD2, TTC12, FBXW12, TDRD9, QARS1, SGIP1, KLHDC1, CDC42BPB, ARIH2, USP19, PLPPR5, EXOC3L4, SMARCC1, PFKFB4, DHX30, ZNF536, NCAM1, DALRD3, TMEM89, ZNF561, ANKK1, ADGRD2, FAM53B, ZNF678, WDFY4, PRKAR2A, HHAT

Column: 42003_2024_6943_MOESM3_ESM.xlsx-S7-Unnamed_2
Genes (73): ESR1, WDR6, PRKCH, DRD2, HIF1A, BRSK1, FPGS, ZNF121, DALRD3, USP19, MAP4, PRKAR2A, SLC25A20, RBFOX1, ANKK1, PDE4B, PFKFB4, ZNF589, ZNF536, HHAT, TRAPPC9, FAM53B, LRRC4B, NCAM1, CDC42BPB, ZNF678, P4HTM, ARIH2, SPATA17, TMEM89, TMPRSS5, CELSR3, FBF1, KCNIP4, RCOR1, TENM3, TSHZ2, VPS13B, KLK12, NREP, EIF5, TCTA, EXOC3L4, SGIP1, ADAM12, PLPPR5, SCAI, TTC12, LINGO2, SYNE1, WDR36, COL22A1, TDRD9, SYCP1, ICE2, WDFY4, BCL2, XKR6, CDC50B, IP6K2, QRICH1, DHX30, ZNF561, FBXW12, SMARCC1, GATA4, ATP5MJ, HLCS, CDC25A, ADGRD2, MARK3, KLHDC1, NLRP11

Column: 42003_2024_6943_MOESM3_ESM.xlsx-S7-Unnamed_5; 42003_2024_6943_MOESM4_ESM.xlsx-SuppFig6-ISGC_EUR_Ensembl_Gene_ID
Genes (158): LRRIQ3, PLEKHM3, ST3GAL3, H3C10, ERBB4, DPY19L4, ZKSCAN3, PTPRM, DZIP1, SGIP1, HS6ST3, H2BC5, ABT1, PDE4B, ERI3, KDM4A, PAPPA2, VRTN, ANKUB1, MDFIC, TAFA5, UGGT2, KIAA2012, ALPL, TCF4, UBE2E1, NELL2, ZNF322, CEP20, UBAP2L, SDF2, MPL, DYNC2H1, PTPRZ1, LUZP2, S100A5, FOXP1, FES, BTN3A3, JAK1, KCTD17, FEZ2, SMAD4, C8orf90, ITSN1, DRD2, CDK15, H4C4, SARM1, BTN2A1, PGBD1, ZNF391, H4C13, RGPD3, NIPA1, BTN3A2, TRIP4, POM121L2, ALS2, H2AC7, KSR1, DGKZ, TOP1MT, CACNG2, WWOX, METTL21C, BTN3A1, H2BC4, SLC17A3, FHOD3, CASP10, CRIM1, SH3BGR, H2AC13, MTFMT, WNT5A, GART, H3C11, DCC, SEZ6, BMPR2, MRO, MUC13, PSEN1, TMIGD1, MAPK4, CLRN3, FURIN, H2AC15, RFC3, SKA1, DCUN1D5, BRWD1, H1-1, PDXDC1, H2BC7, LCA5L, CYTH4, GRM8, BCL11A, BTN2A2, ME2, MIDEAS, H2AC14, FAM161B, ZSCAN16, SLC12A8, SUMO1, NIF3L1, TIPIN, RNF13, H3C8, RNF220, NOMO1, MEGF11, DSCAM, PTPRF, WDR5, H2BC13, OSBPL11, LAMA2, POU6F2, EBNA1BP2, ERC2, STARD13, BTN1A1, SDK1, RAB20, H2BC15, MYO18A, STRADB, H2AC16, LEPR, H1-5, H2BC6, UBQLN1, RUNX1, CRYZL1, SPATS2L, ZKSCAN8, HEG1, ARHGEF7, TAFA2, CADPS2, ITGB5, OR2J1, H4C12, PRSS16, ZNF184, EHMT1, RIOX1, DNAL1, SEMA6D, H2BC11, ZKSCAN4, PTGR2, ZSCAN31, FAM78A

Column: 42003_2024_6943_MOESM3_ESM.xlsx-S7-Unnamed_6
Genes (155): POM121L2, EHMT1, H2BC15, H4C12, RAB20, DPY19L4, FAM161B, CRYZL1, S100A5, KDM4A, BRWD1, RNF220, GRM8, FAM78A, LRRIQ3, WWOX, H3C2, SLC17A3, SGIP1, CLRN3, BTN3A3, H2AC15, FEZ2, SARM1, KSR1, MIDEAS, DSCAM, CEP20, MPL, RIOX1, LCA5L, SDK1, UBAP2L, EBNA1BP2, WDR5, KCTD17, MEGF11, BMPR2, PTPRZ1, DRD2, SKA1, H2BC11, H2BC5, TIPIN, MTFMT, CYTH4, FHOD3, SEMA6D, ANKUB1, H1-5, DCUN1D5, ZNF391, ZKSCAN8, DYNC2H1, ITSN1, METTL21C, ZSCAN31, HEG1, ERI3, ALPL, BTN1A1, STARD13, PTPRM, RGPD3, H4C13, BCL11A, TMIGD1, STRADB, OSBPL11, MUC13, ABT1, FURIN, MYO18A, UBE2E1, ST3GAL3, ARHGEF7, ITGB5, H1-1, SDF2, BTN3A1, PRSS16, SLC12A8, NIF3L1, ALS2, H2AC7, ZNF322, ZNF184, PTGR2, CDK15, CASP10, GART, FES, MDFIC, ZSCAN16, FOXP1, DCC, NIPA1, ZKSCAN3, PDXDC1, SPATS2L, WNT5A, PDE4B, KIAA2012, ERBB4, SUMO1, H2AC16, VRTN, PTPRF, DZIP1, BTN2A2, UGGT2, SMAD4, PGBD1, LUZP2, TAFA5, H2AC14, JAK1, DNAL1, OR2J1, PLEKHM3, ME2, RNF13, RFC3, CACNG2, SH3BGR, H3C11, ERC2, H3C10, PAPPA2, HS6ST3, ZKSCAN4, MRO, LEPR, TRIP4, SEZ6, BTN3A2, BTN2A1, NOMO1, TOP1MT, MAPK4, H3C8, CADPS2, H4C4, TCF4, PSEN1, H2AC13, UBQLN1, RUNX1, POU6F2, TAFA2, CRIM1, LAMA2, H2BC13, DGKZ, NELL2

Column: 42003_2024_6943_MOESM3_ESM.xlsx-S7-Unnamed_9; 42003_2024_6943_MOESM3_ESM.xlsx-S7-Unnamed_10; 42003_2024_6943_MOESM4_ESM.xlsx-SuppFig6-ISGC_MDD_Ensembl_Gene_ID
Genes (42): ARPP19, DCUN1D5, HS6ST3, MDFIC, ABCA12, VIPR1, GRM8, BOD1L1, DCAF5, PTPRZ1, CADPS2, WDR72, CR1, HOXA11, PFKFB2, DYNC2H1, PDE4B, PARP11, ONECUT1, RNF220, NOMO1, MSRA, ESF1, ERI3, PLEKHM3, SPAG16, ANGPT4, RGPD3, CEP20, JCAD, PDRG1, TSPAN9, PDXDC1, FOXM1, PHF21A, MPL, FRMD6, EBNA1BP2, DCC, BNC2, MYO5C, FAM110A

Column: 42003_2024_6943_MOESM3_ESM.xlsx-S8-Unnamed_1
Genes (59): PFKFB4, NCAM1, PLPPR5, MARK3, XKR6, IP6K2, SMARCC1, HHAT, ATP5MJ, PRKCH, RCOR1, GATA4, DRD2, RBFOX1, CELSR3, HIF1A, EIF5, HLCS, PDE4B, WDR36, ICE2, BCL2, SCAI, P4HTM, ZNF561, TCTA, USP19, ZNF678, TENM3, ZNF536, DHX30, ADAM12, TRAPPC9, ZNF589, MAP4, QARS1, KLHDC1, BRSK1, ESR1, SYNE1, SLC25A20, ANKK1, WDR6, ARIH2, TTC12, LINGO2, KCNIP4, DALRD3, CDC25A, SYCP1, CDC50B, TSHZ2, PRKAR2A, CDC42BPB, VPS13B, QRICH1, SGIP1, TDRD9, FPGS

Column: 42003_2024_6943_MOESM3_ESM.xlsx-S8-Unnamed_2
Genes (58): USP19, PFKFB4, ARIH2, WDR36, CDC42BPB, TTC12, DALRD3, ZNF589, XKR6, SMARCC1, WDR6, HLCS, EIF5, PRKAR2A, ESR1, LINGO2, P4HTM, CDC25A, NCAM1, ZNF678, SYNE1, ICE2, FPGS, KCNIP4, TSHZ2, MARK3, ZNF536, IP6K2, ATP5MJ, PRKCH, TCTA, DHX30, TRAPPC9, ZNF561, GATA4, KLHDC1, TENM3, PDE4B, BCL2, VPS13B, DRD2, SYCP1, SLC25A20, SGIP1, HIF1A, TDRD9, BRSK1, RBFOX1, CELSR3, MAP4, HHAT, ADAM12, CDC50B, QRICH1, SCAI, ANKK1, RCOR1, PLPPR5

Column: 42003_2024_6943_MOESM3_ESM.xlsx-S9-Unnamed_1
Genes (147): ZKSCAN8, H4C13, ALS2, RUNX1, H1-5, MEGF11, LCA5L, DPY19L4, SLC17A3, BTN3A3, LAMA2, H3C10, H1-1, SUMO1, PLEKHM3, FAM78A, DSCAM, KCTD17, CADPS2, ZSCAN16, RNF220, PRSS16, ZKSCAN4, CYTH4, SDK1, HS6ST3, PTPRM, FURIN, TAFA5, PTGR2, SLC12A8, ITGB5, ERI3, PAPPA2, KIAA2012, DNAL1, RNF13, ALPL, SARM1, SDF2, H2BC11, TAFA2, RIOX1, CRYZL1, SEMA6D, OR2J1, H4C4, PSEN1, NIF3L1, H2AC14, MDFIC, BTN1A1, SKA1, MPL, ABT1, BCL11A, TOP1MT, STARD13, METTL21C, STRADB, DZIP1, NELL2, ME2, ERC2, CACNG2, MRO, ST3GAL3, ZNF391, TRIP4, WNT5A, SPATS2L, H2BC4, WDR5, MYO18A, S100A5, EBNA1BP2, MTFMT, DRD2, NOMO1, PTPRZ1, H2AC15, ZKSCAN3, EHMT1, PGBD1, POU6F2, SGIP1, TCF4, UGGT2, JAK1, GRM8, WWOX, FES, OSBPL11, RFC3, H3C11, H2BC7, LEPR, ZNF184, DYNC2H1, DCC, KDM4A, HEG1, BTN3A2, H2AC13, UBQLN1, GART, CASP10, H2BC15, BTN2A2, SH3BGR, ITSN1, RGPD3, SEZ6, H2AC7, PDXDC1, FOXP1, BRWD1, H4C12, H2BC13, MIDEAS, CDK15, SMAD4, FHOD3, UBAP2L, ERBB4, BTN2A1, BTN3A1, BMPR2, FAM161B, FEZ2, CRIM1, PTPRF, MAPK4, TIPIN, ARHGEF7, H2BC5, H2AC16, UBE2E1, PDE4B, LUZP2, RAB20, H2BC6, KSR1, H3C8, DGKZ, NIPA1, DCUN1D5

Column: 42003_2024_6943_MOESM3_ESM.xlsx-S9-Unnamed_2
Genes (144): STARD13, H4C13, RNF220, RFC3, ZKSCAN4, MDFIC, MTFMT, BTN2A2, H2AC14, JAK1, UGGT2, ERC2, DCC, PTPRM, LUZP2, TRIP4, UBAP2L, SDK1, BMPR2, BCL11A, ZNF391, FHOD3, FURIN, ZNF184, CACNG2, PGBD1, HS6ST3, TAFA2, TOP1MT, BTN3A1, TIPIN, ARHGEF7, KCTD17, MIDEAS, SUMO1, SH3BGR, NOMO1, H3C10, H3C8, TAFA5, PTGR2, KSR1, UBQLN1, RAB20, ME2, DCUN1D5, EBNA1BP2, SDF2, MEGF11, SEZ6, STRADB, CRIM1, ABT1, H1-1, H2AC13, RGPD3, WNT5A, BRWD1, NELL2, NIF3L1, PAPPA2, MYO18A, TCF4, BTN3A2, DYNC2H1, H2BC15, ITGB5, DSCAM, ALS2, H2BC13, H4C12, S100A5, CASP10, H2AC15, H2AC7, CYTH4, LAMA2, CRYZL1, OR2J1, H3C11, ZKSCAN3, PSEN1, FES, WDR5, KDM4A, MPL, H4C4, H2BC11, PLEKHM3, SKA1, UBE2E1, SMAD4, HEG1, ALPL, PRSS16, RUNX1, FOXP1, RIOX1, SARM1, METTL21C, BTN1A1, ZKSCAN8, DNAL1, KIAA2012, PDXDC1, MRO, CDK15, RNF13, CADPS2, GART, PTPRZ1, FAM78A, LEPR, POU6F2, WWOX, DPY19L4, H1-5, ITSN1, SGIP1, FEZ2, H2BC5, SLC17A3, DZIP1, EHMT1, ZSCAN16, PDE4B, DRD2, GRM8, ST3GAL3, SPATS2L, NIPA1, PTPRF, SLC12A8, MAPK4, LCA5L, ERBB4, DGKZ, BTN2A1, FAM161B, SEMA6D, BTN3A3, H2AC16, OSBPL11, ERI3

Column: 42003_2024_6943_MOESM3_ESM.xlsx-S10-Unnamed_1; 42003_2024_6943_MOESM3_ESM.xlsx-S10-Unnamed_2
Genes (20): DCUN1D5, GRM8, MSRA, DYNC2H1, HS6ST3, CADPS2, FRMD6, EBNA1BP2, RGPD3, DCC, JCAD, MPL, ONECUT1, PTPRZ1, SPAG16, PFKFB2, BNC2, HOXA11, FOXM1, PDE4B

Column: 42003_2024_6943_MOESM3_ESM.xlsx-S10-Unnamed_6; 42003_2024_6943_MOESM3_ESM.xlsx-S10-Unnamed_7
Genes (22): ESF1, MDFIC, ERI3, BOD1L1, TSPAN9, DCAF5, RNF220, PLEKHM3, PDRG1, PDXDC1, FAM110A, MYO5C, ARPP19, WDR72, CR1, VIPR1, PHF21A, NOMO1, ABCA12, ANGPT4, CEP20, PARP11

Column: 42003_2024_6943_MOESM3_ESM.xlsx-S11-Unnamed_1; 42003_2024_6943_MOESM3_ESM.xlsx-S23-Unnamed_1
Genes (253): PFKFB4, XKR6, KLHDC1, GRM8, CDC42BPB, DSCAM, MARK3, H2BC5, SEZ6, H3C8, MAP4, CACNG2, UBQLN1, H2BC15, KCNIP4, LUZP2, TENM3, SPAG16, ARHGEF7, HEG1, NELL2, FES, MIDEAS, TCTA, OSBPL11, QARS1, HOXA11, SMARCC1, PFKFB2, SDK1, NIPA1, DCAF5, ZKSCAN8, PRKAR2A, PTPRF, H2BC13, FRMD6, PLPPR5, VRTN, LEPR, PDXDC1, ZNF322, TCF4, TSPAN9, WDR72, METTL21C, WNT5A, PDRG1, MRO, H2BC11, MPL, H1-1, HLCS, RUNX1, ZNF678, TSHZ2, RIOX1, DCUN1D5, SGIP1, HS6ST3, H4C4, SCAI, MSRA, ZKSCAN3, LAMA2, PAPPA2, NCAM1, FHOD3, CLRN3, ATP5MJ, SPATS2L, ZNF536, H2AC15, QRICH1, FEZ2, KCTD17, PHF21A, H2BC7, BTN1A1, RBFOX1, EBNA1BP2, ONECUT1, NLRP11, ZNF589, ADAM12, PDE4B, PRSS16, ABT1, RNF13, POU6F2, VIPR1, ST3GAL3, ZSCAN16, ALS2, PTPRZ1, FOXP1, STRADB, FBXW12, SEMA6D, ME2, FPGS, DZIP1, TOP1MT, ADGRD2, BTN3A2, TRAPPC9, FURIN, SDF2, P4HTM, PGBD1, H3C11, TDRD9, NREP, LRRIQ3, DHX30, ZNF391, ERBB4, CDC25A, H3C10, ANGPT4, VPS13B, H4C12, ITGB5, DGKZ, RAB20, CDK15, DYNC2H1, NOMO1, ICE2, ABCA12, GATA4, H2BC6, H2AC7, CDC50B, PTPRM, MDFIC, MAPK4, SMAD4, UBAP2L, S100A5, ARIH2, BRWD1, PRKCH, SUMO1, HIF1A, ZNF121, COL22A1, OR2J1, FOXM1, BTN2A2, LCA5L, ERI3, WWOX, MYO18A, BTN3A1, SYNE1, PARP11, BMPR2, TAFA5, CEP20, ITSN1, JCAD, MTFMT, SPATA17, RGPD3, DRD2, ANKUB1, STARD13, LINGO2, MYO5C, GART, SLC12A8, BCL11A, TIPIN, TTC12, WDR6, KLK12, ALPL, TAFA2, EXOC3L4, CELSR3, JAK1, H1-5, FAM78A, ESR1, PSEN1, POM121L2, FAM110A, BOD1L1, UBE2E1, CYTH4, KSR1, CR1, UGGT2, EIF5, NIF3L1, CRYZL1, CADPS2, BTN2A1, BCL2, WDR5, DALRD3, TMEM89, TMPRSS5, WDFY4, SKA1, H2AC16, ERC2, ANKK1, HHAT, ARPP19, H4C13, CASP10, TMIGD1, DNAL1, LRRC4B, H2BC4, RCOR1, MEGF11, SH3BGR, BTN3A3, PTGR2, MUC13, KDM4A, FAM161B, KIAA2012, RFC3, IP6K2, DPY19L4, ESF1, ZNF184, WDR36, BRSK1, ZSCAN31, ZKSCAN4, C8orf90, USP19, EHMT1, FAM53B, FBF1, BNC2, ZNF561, RNF220, PLEKHM3, SLC17A3, SARM1, SLC25A20, DCC, H2AC14, CRIM1, H2AC13, SYCP1, TRIP4

Column: 42003_2024_6943_MOESM3_ESM.xlsx-S11-Unnamed_2; 42003_2024_6943_MOESM3_ESM.xlsx-S23-Unnamed_2
Genes (249): DSCAM, KIAA2012, ARHGEF7, JAK1, TAFA5, LUZP2, CYTH4, MDFIC, SLC17A3, H3C11, SMAD4, ALPL, EXOC3L4, ESR1, TMEM89, GRM8, FRMD6, VRTN, GART, FAM53B, H1-5, DRD2, MAP4, HEG1, OR2J1, PFKFB4, CRYZL1, SPATS2L, TIPIN, RIOX1, FOXP1, WDR72, ANGPT4, WNT5A, TMPRSS5, CELSR3, H4C13, ZKSCAN3, PTPRF, FAM78A, CADPS2, UBAP2L, FURIN, MYO18A, MTFMT, DALRD3, ESF1, XKR6, DGKZ, ST3GAL3, SLC25A20, CDC25A, USP19, KCNIP4, PFKFB2, H2AC13, H2BC11, ZNF391, MRO, SEMA6D, ZKSCAN4, KLK12, H1-1, MUC13, KLHDC1, RBFOX1, CRIM1, BNC2, KDM4A, BTN3A1, S100A5, NREP, H2AC16, TAFA2, TSPAN9, PTPRM, FOXM1, ALS2, TCF4, ITGB5, NELL2, FBF1, DCC, CDC42BPB, H2AC15, ERBB4, IP6K2, RFC3, PHF21A, DYNC2H1, TENM3, RAB20, FHOD3, DNAL1, ERI3, H4C4, H3C10, CDC50B, MYO5C, ZNF322, WDFY4, PLEKHM3, ZNF536, SDF2, SLC12A8, DZIP1, ARPP19, ABT1, H3C2, BRSK1, H2BC15, PRSS16, NCAM1, LRRC4B, MAPK4, FEZ2, PTGR2, ADGRD2, HOXA11, UBQLN1, ICE2, CDK15, SPATA17, SYCP1, UGGT2, RUNX1, WDR5, VPS13B, H2BC13, RNF220, PAPPA2, ERC2, LINGO2, HIF1A, TTC12, TOP1MT, DCAF5, BTN3A3, BTN2A2, EIF5, MIDEAS, LAMA2, BTN3A2, FBXW12, DHX30, BTN2A1, TMIGD1, H2AC14, COL22A1, KCTD17, MSRA, CLRN3, ANKK1, ABCA12, FPGS, WDR36, CR1, LRRIQ3, PRKAR2A, H2BC5, MEGF11, P4HTM, UBE2E1, SUMO1, CASP10, HS6ST3, SCAI, SPAG16, PDE4B, SEZ6, GATA4, VIPR1, FAM161B, SYNE1, POU6F2, LEPR, NOMO1, BOD1L1, JCAD, ZSCAN16, TRIP4, H4C12, BMPR2, ZNF589, ME2, ONECUT1, HLCS, CACNG2, TCTA, ITSN1, SKA1, SDK1, QRICH1, BCL2, STRADB, ADAM12, ZSCAN31, PARP11, ZNF678, MPL, EBNA1BP2, POM121L2, SGIP1, FAM110A, OSBPL11, NIF3L1, ZNF184, SARM1, PGBD1, EHMT1, CEP20, ZKSCAN8, RGPD3, KSR1, PDXDC1, SH3BGR, TRAPPC9, WWOX, H3C8, PTPRZ1, ZNF561, ARIH2, MARK3, ANKUB1, DCUN1D5, TDRD9, DPY19L4, METTL21C, WDR6, LCA5L, STARD13, HHAT, ZNF121, SMARCC1, PLPPR5, BTN1A1, PRKCH, BRWD1, RNF13, PSEN1, BCL11A, TSHZ2, NIPA1, H2AC7, ATP5MJ, RCOR1, NLRP11, PDRG1, FES

Column: 42003_2024_6943_MOESM3_ESM.xlsx-S11-Unnamed_5
Genes (198): FRMD6, DHX30, PTPRM, EBNA1BP2, DALRD3, GRM8, ARPP19, TRIP4, SKA1, H1-5, CYTH4, KSR1, ONECUT1, RBFOX1, H2BC11, ST3GAL3, MAP4, MARK3, WDR5, UBAP2L, PRKCH, CACNG2, SYCP1, H2BC15, LEPR, BTN3A3, JCAD, H2AC14, NELL2, ERBB4, BTN3A1, NCAM1, PHF21A, CR1, SYNE1, PLEKHM3, TDRD9, TOP1MT, RNF220, SPATS2L, HHAT, DGKZ, TENM3, PRSS16, DRD2, ZKSCAN4, ARIH2, CADPS2, ALPL, BTN2A1, UBE2E1, H2BC6, KCTD17, ARHGEF7, DSCAM, SGIP1, NIF3L1, H3C11, FEZ2, POU6F2, RCOR1, DCC, SH3BGR, ATP5MJ, DNAL1, H2BC5, HS6ST3, PFKFB2, PRKAR2A, TRAPPC9, H3C10, GART, SMAD4, PSEN1, BTN3A2, QRICH1, UBQLN1, MSRA, ZNF536, LAMA2, SLC12A8, VIPR1, ME2, CASP10, STRADB, ZKSCAN3, FPGS, OSBPL11, HEG1, SPAG16, ALS2, PARP11, H1-1, MYO5C, HOXA11, BTN2A2, RGPD3, H2BC7, ERC2, EIF5, BRWD1, SUMO1, H3C8, MAPK4, H2AC13, PGBD1, DZIP1, MIDEAS, MTFMT, ESF1, NIPA1, PFKFB4, WWOX, H2AC15, ZKSCAN8, SPATA17, KIAA2012, CELSR3, ABT1, QARS1, STARD13, CDK15, LRRC4B, H2BC13, CDC25A, SEZ6, KDM4A, HLCS, MYO18A, SMARCC1, H4C12, ANKK1, FURIN, ZNF184, DPY19L4, SDF2, FOXP1, RUNX1, PDRG1, BRSK1, PTPRZ1, TIPIN, FOXM1, FBXW12, WDR6, FHOD3, RNF13, PLPPR5, PDXDC1, BMPR2, BNC2, LINGO2, PTPRF, TCF4, H2AC7, BCL2, H2BC4, ITGB5, H4C4, ERI3, DCUN1D5, FAM161B, EHMT1, ICE2, TCTA, UGGT2, CDC50B, H2AC16, BCL11A, BTN1A1, PDE4B, JAK1, RFC3, TTC12, TAFA2, VPS13B, TSHZ2, MPL, P4HTM, ADAM12, DYNC2H1, ITSN1, PAPPA2, HIF1A, H4C13, GATA4, WDR36, USP19, IP6K2, CRYZL1, KCNIP4, XKR6, CDC42BPB, SLC25A20, ESR1, CRIM1, LUZP2, FES

Column: 42003_2024_6943_MOESM3_ESM.xlsx-S11-Unnamed_6
Genes (194): BTN3A2, ITSN1, DZIP1, ERC2, ZNF184, ZKSCAN8, ESR1, FPGS, ERBB4, ZKSCAN4, FOXM1, CADPS2, LAMA2, FES, STARD13, DCUN1D5, DNAL1, HS6ST3, MAP4, EHMT1, UBQLN1, DYNC2H1, PTPRZ1, H2BC11, DALRD3, ESF1, BCL2, ME2, TCF4, RBFOX1, H1-5, FBXW12, MPL, XKR6, SH3BGR, KSR1, DGKZ, DPY19L4, PSEN1, H3C8, PHF21A, H2BC5, ALS2, BTN1A1, HLCS, DHX30, ALPL, H2AC16, SPAG16, TTC12, SKA1, PARP11, H4C12, CDC42BPB, BTN2A2, WWOX, H2AC14, PDXDC1, ATP5MJ, DCC, STRADB, PRSS16, ARIH2, FURIN, NELL2, PDE4B, PFKFB4, SGIP1, GART, WDR6, RNF220, RFC3, SUMO1, TRAPPC9, RNF13, PLPPR5, HOXA11, OSBPL11, CASP10, UGGT2, NIPA1, BRSK1, CDC50B, CR1, WDR36, UBE2E1, MIDEAS, H2AC7, FOXP1, H4C13, PGBD1, KDM4A, TCTA, LINGO2, ANKK1, PDRG1, H1-1, MAPK4, SMARCC1, CDK15, H3C11, BRWD1, CRYZL1, KCNIP4, CYTH4, SMAD4, MARK3, EIF5, ONECUT1, DRD2, BNC2, FRMD6, POU6F2, BCL11A, PFKFB2, LRRC4B, LEPR, SYNE1, DSCAM, MSRA, MYO18A, JCAD, H3C10, IP6K2, MYO5C, TIPIN, CRIM1, BTN2A1, TSHZ2, CELSR3, EBNA1BP2, GRM8, H2BC15, H2AC13, RUNX1, H4C4, PRKAR2A, KIAA2012, SDF2, SPATS2L, KCTD17, ICE2, BMPR2, SLC25A20, TAFA2, ST3GAL3, FEZ2, ABT1, NCAM1, ARPP19, CDC25A, UBAP2L, HEG1, RGPD3, RCOR1, VIPR1, P4HTM, ARHGEF7, SLC12A8, BTN3A1, QRICH1, ERI3, BTN3A3, SEZ6, ITGB5, USP19, GATA4, H2BC13, JAK1, PAPPA2, PLEKHM3, HHAT, MTFMT, TDRD9, PRKCH, PTPRF, CACNG2, H2AC15, PTPRM, SYCP1, TENM3, TRIP4, FAM161B, NIF3L1, TOP1MT, HIF1A, ZNF536, VPS13B, ZKSCAN3, LUZP2, SPATA17, WDR5, ADAM12, FHOD3

Column: 42003_2024_6943_MOESM3_ESM.xlsx-S17-Unnamed_8
Genes (10): PTPRZ1, BNC2, CR1, MPL, HOXA11, WDR72, PHF21A, DYNC2H1, DCC, ABCA12

Column: 42003_2024_6943_MOESM3_ESM.xlsx-S23-Unnamed_5
Genes (212): NIPA1, PTGR2, H2AC15, DPY19L4, BTN3A1, DRD2, WDR5, CACNG2, SCAI, UBAP2L, UBQLN1, BRWD1, BNC2, FEZ2, GART, H2BC13, ZNF391, H3C8, QARS1, TDRD9, SDK1, DSCAM, SMARCC1, HLCS, MAPK4, PLPPR5, SH3BGR, DYNC2H1, METTL21C, BMPR2, RIOX1, SEMA6D, ATP5MJ, P4HTM, H2BC11, ZNF589, VPS13B, DCUN1D5, DALRD3, KCNIP4, ARIH2, ERC2, GATA4, ABT1, DCC, UBE2E1, SYCP1, DNAL1, PDE4B, KIAA2012, H2BC6, SARM1, EIF5, ERBB4, ZKSCAN4, ONECUT1, BCL11A, CDC42BPB, H1-1, TAFA5, H2AC7, ALPL, JCAD, WNT5A, H3C11, MEGF11, WDR36, PSEN1, TAFA2, SMAD4, ZNF678, BTN2A2, RNF220, HS6ST3, SLC25A20, PGBD1, IP6K2, LAMA2, PTPRM, TOP1MT, UGGT2, H4C13, WDR6, CDK15, H2BC15, CYTH4, PRKAR2A, DGKZ, TTC12, RAB20, BCL2, H3C10, XKR6, CRYZL1, ST3GAL3, SLC12A8, KSR1, EHMT1, BTN1A1, PDXDC1, BTN3A3, ARHGEF7, RBFOX1, FURIN, H1-5, TRAPPC9, EBNA1BP2, ME2, GRM8, CELSR3, PTPRZ1, KLHDC1, MIDEAS, ITGB5, MAP4, ZNF536, LUZP2, RFC3, MTFMT, MYO18A, OSBPL11, LEPR, NIF3L1, RGPD3, ANKK1, NOMO1, FOXP1, PLEKHM3, H2BC7, SEZ6, NELL2, ZNF184, CDC25A, TCF4, H2BC5, FAM161B, BRSK1, H2AC16, TCTA, CADPS2, ZKSCAN3, FRMD6, SLC17A3, TSHZ2, QRICH1, JAK1, ERI3, SDF2, MSRA, NCAM1, POU6F2, BTN2A1, LINGO2, H4C12, MARK3, ZKSCAN8, SPAG16, DHX30, FHOD3, LCA5L, STRADB, SGIP1, PFKFB4, CASP10, SKA1, PRSS16, ZNF561, S100A5, STARD13, H2AC13, PRKCH, CRIM1, BTN3A2, MDFIC, ESR1, USP19, FES, CDC50B, ZSCAN16, WWOX, OR2J1, SUMO1, PAPPA2, TENM3, PTPRF, H4C4, FPGS, MPL, H2AC14, FAM78A, HOXA11, ADAM12, TRIP4, KDM4A, TIPIN, ICE2, FOXM1, SYNE1, RCOR1, HEG1, MRO, H2BC4, KCTD17, RNF13, DZIP1, RUNX1, ITSN1, SPATS2L, HHAT, HIF1A, ALS2, PFKFB2

Column: 42003_2024_6943_MOESM3_ESM.xlsx-S23-Unnamed_6
Genes (208): JCAD, PTGR2, IP6K2, SGIP1, KIAA2012, SUMO1, FOXM1, SH3BGR, ITSN1, MYO18A, CYTH4, UGGT2, PLPPR5, BNC2, CDK15, ST3GAL3, UBAP2L, EIF5, TCTA, FAM78A, STRADB, CADPS2, ESR1, CDC25A, MSRA, FRMD6, DALRD3, LAMA2, MEGF11, MAP4, H2AC7, H3C8, PSEN1, DCUN1D5, PRKAR2A, RFC3, RGPD3, KDM4A, BRSK1, H3C11, WDR5, JAK1, POU6F2, SCAI, LINGO2, HIF1A, TRAPPC9, GRM8, RCOR1, ONECUT1, TAFA2, NIF3L1, GART, METTL21C, RNF13, EBNA1BP2, NIPA1, SYCP1, ZNF536, H2BC5, PFKFB4, HOXA11, DYNC2H1, SEMA6D, ME2, BCL11A, FPGS, TTC12, H4C12, WDR36, CRIM1, P4HTM, KSR1, SARM1, DRD2, PTPRF, TSHZ2, STARD13, RIOX1, CDC50B, MIDEAS, HEG1, UBQLN1, BCL2, ZSCAN16, ALPL, TCF4, TRIP4, MTFMT, ANKK1, BTN3A1, ITGB5, BTN1A1, ADAM12, HHAT, H2BC11, CASP10, EHMT1, FURIN, SPAG16, CDC42BPB, ZKSCAN8, SLC17A3, MPL, FAM161B, ALS2, DHX30, S100A5, TDRD9, ATP5MJ, MDFIC, ZKSCAN3, H2AC15, SDK1, CELSR3, BTN3A2, RBFOX1, KCNIP4, ZNF561, BTN2A2, MRO, TENM3, H2AC13, DZIP1, H1-1, ZNF391, PRKCH, DPY19L4, FOXP1, SMARCC1, HLCS, DSCAM, BTN2A1, RAB20, FHOD3, MARK3, WDR6, ERC2, SEZ6, FES, H3C10, ZNF184, KCTD17, TOP1MT, H1-5, H2BC15, SLC12A8, WWOX, PGBD1, RNF220, LCA5L, CRYZL1, QRICH1, PLEKHM3, USP19, BRWD1, VPS13B, H2BC13, ZNF678, BMPR2, OR2J1, MAPK4, PDXDC1, ARIH2, SKA1, NOMO1, BTN3A3, LEPR, XKR6, ABT1, H4C13, SLC25A20, WNT5A, OSBPL11, UBE2E1, ICE2, HS6ST3, LUZP2, FEZ2, RUNX1, PFKFB2, CACNG2, ZNF589, ERI3, KLHDC1, DNAL1, NCAM1, PAPPA2, NELL2, PTPRZ1, ARHGEF7, H2AC14, ZKSCAN4, PRSS16, DCC, SYNE1, TIPIN, H4C4, DGKZ, PDE4B, H2AC16, SDF2, GATA4, SPATS2L, TAFA5, PTPRM, SMAD4, ERBB4

Column: 42003_2024_6943_MOESM3_ESM.xlsx-S26-Unnamed_1; 42003_2024_6943_MOESM3_ESM.xlsx-S26-Unnamed_2
Genes (37): JAK1, ESR1, P4HTM, PFKFB4, FPGS, PDE4B, BCL2, HIF1A, CACNG2, PRKAR2A, SLC25A20, TOP1MT, ERBB4, HLCS, MPL, MARK3, PTGR2, MTFMT, CDK15, GRM8, MAPK4, FES, SDF2, NOMO1, MSRA, H2BC4, DRD2, CADPS2, MAP4, FURIN, ME2, ALPL, ANKK1, DGKZ, BMPR2, GART, LEPR
